Gene lists read by software from the paper's tables and supplementary files (Rummagene). Names were converted to human gene symbols, whatever the organism studied; row order is not kept.

Genes (10): AKT1, APC, ATM, BRCA2, CDKN1B, CTNNB1, LRP1B, PIK3CA, PTEN, TP53
Column: v1.xml-Table_2-Gene

Genes (19): AKT1, APC, ARID1A, ATM, BRAF, BRCA2, CDKN1B, CTNNB1, FLCN, FOXA1, KMT2D, LRP1B, NCOR1, NF1, PBRM1, PIK3CA, PMS2, PTEN, TP53
Column: v1.xml-Table_3-Gene

Paper: PMC12976783
